Paper: PMC9808401
Source: Rummagene, which extracts columns of genes from supplementary tables. Genes are given as human symbols even where the study used another organism, and not in the table's order.

Column: DataSheet_2.xlsx-Table_S2-Table_S2_Cox_regression_analysis_of_PRGs_in_pan-cancer; DataSheet_2.xlsx-Table_S21-Table_S21_Drug_sensitivitty_analysis
Caption: significant dysregulated expression of PRGs in 18 types of cancers ( Figure 1C and **Table S1**)  Click here for additional data file
Genes (31): AIM2, APIP, CASP1, CASP4, CASP5, CASP6, CASP8, CPTP, CTSG, DDX3X, DHX9, GPX4, GSDMA, GSDMB, GSDMC, GSDMD, GSDME, GZMA, GZMB, IL18, IL1B, NAIP, NLRC4, NLRP1, NLRP3, NLRP9, PJVK, PRF1, PYCARD, SCAF11, ZBP1

Column: DataSheet_2.xlsx-Table_S3-Table_S3_Frequency_of_copy_number_variation_CNV_in_PRGs_across_cancers; DataSheet_2.xlsx-Table_S4-Table_S4_Correlation_between_copy_number_variation_and_gene_expression_of_PRGs_across_cancers
Caption: significant dysregulated expression of PRGs in 18 types of cancers ( Figure 1C and **Table S1**)  Click here for additional data file
Genes (30): AIM2, APIP, CASP1, CASP4, CASP5, CASP6, CASP8, CPTP, CTSG, DDX3X, DHX9, GPX4, GSDMA, GSDMB, GSDMC, GSDMD, GSDME, GZMA, GZMB, IL18, IL1B, NAIP, NLRC4, NLRP1, NLRP3, NLRP9, PJVK, PRF1, PYCARD, ZBP1

Column: DataSheet_2.xlsx-Table_S5-Table_S5_PRGs_prmotor_methylation_difference_between_TCGA_cancer_and_normal_tissues; DataSheet_2.xlsx-Table_S6-Table_S6_Correlation_between_gene_expression_and_methylation_of_PRGs_across_cancers
Caption: significant dysregulated expression of PRGs in 18 types of cancers ( Figure 1C and **Table S1**)  Click here for additional data file
Genes (27): AIM2, CASP1, CASP4, CASP5, CASP6, CASP8, CPTP, CTSG, DDX3X, DHX9, GPX4, GSDMA, GSDMB, GSDMD, GSDME, GZMA, GZMB, IL18, IL1B, NLRC4, NLRP1, NLRP3, NLRP9, PRF1, PYCARD, SCAF11, ZBP1

Column: DataSheet_2.xlsx-Table_S7-Table_S7_Survival_signifiicance_of_PRGs_mehtylation
Caption: significant dysregulated expression of PRGs in 18 types of cancers ( Figure 1C and **Table S1**)  Click here for additional data file
Genes (29): AIM2, APIP, CASP1, CASP4, CASP5, CASP6, CASP8, CTSG, DDX3X, DHX9, GPX4, GSDMA, GSDMB, GSDMC, GSDMD, GSDME, GZMA, GZMB, IL18, IL1B, NAIP, NLRC4, NLRP1, NLRP3, NLRP9, PJVK, PRF1, PYCARD, ZBP1
